Gene lists read by software from the paper's tables and supplementary files (Rummagene). Names were converted to human gene symbols, whatever the organism studied; row order is not kept.

Genes (11): DCX, POR, ACHE, HES3, MAP2, JAG1, HES5, HES1, BCHE, TBP, CYP3A7
Column: toxics-06-00052.nxml--Gene
Caption: tested endogenous control targets as a normalizing gene. The primer sequences are listed in **Table 1**  List of primers for qPCR. All sequences are from 5′ to 3′ACHEBCHEDCXMAP2HES5HES1HES3DELTA4JAG1TBPCYP3A7POR

Paper: PMC6160911
